Paper: PMC3572215
Gene lists read by software from the paper's tables and supplementary files (Rummagene). Names were converted to human gene symbols, whatever the organism studied; row order is not kept.

Column: GHA-6-20004.nxml--Unnamed_0
Caption: in 1990–1999 and 2000–2009 in the second round is presented from Table 2 to **Table 5**  Summary of panellists’ ratings of the national policy and multisector collaboration in 1990–1999 and 2000–2009 in the second round (N=14)F1F2F3*F4*F5F6F7F8F9F10F11F12G1G2G3G4G5G6G7G8G9
Genes (16): ATP5PF, BAG6, C6orf47, CLIC1, F10, F11, F12, F2, F3, F5, F7, F8, F9, GPANK1, MSH5, PRB3

Column: GHA-6-20004.pdf-3-Unnamed_0
Genes (15): ATP5PF, BAG6, C6orf47, CLIC1, F10, F11, F12, F2, F5, F7, F8, F9, GPANK1, MSH5, PRB3
